Paper: PMC10776601 (part 9 of 47)
Source: Rummagene, which extracts columns of genes from supplementary tables. Genes are given as human symbols even where the study used another organism, and not in the table's order.

Column: 41598_2024_51427_MOESM2_ESM.xlsx-4_shScrDMSO_Jensen_Enrichr-Unnamed_257
Caption: DMSO and shMfn1 TMZ cells, respectively, detected in three replicates per condition (Supplementary Dataset **S1**)  Supplementary Dataset S1
Genes (18): ANLN, ARPC3, BRK1, BTD, CDC42, CLN5, GOT2, GRB2, HSP90AB1, HSPA4, MCM3, NSFL1C, RAB1A, RPS28, SNRPA1, SNX3, SRSF1, SYNGR2

Column: 41598_2024_51427_MOESM2_ESM.xlsx-4_shScrDMSO_Jensen_Enrichr-Unnamed_258
Caption: DMSO and shMfn1 TMZ cells, respectively, detected in three replicates per condition (Supplementary Dataset **S1**)  Supplementary Dataset S1
Genes (18): ARPC4, CALU, COPS6, GANAB, HSPD1, ITM2B, KARS1, MCM6, MSN, MYH9, NACA, PDXK, RPL7A, RPS27, SRI, SYNGR2, TSPAN9, WDR1

Column: 41598_2024_51427_MOESM2_ESM.xlsx-4_shScrDMSO_Jensen_Enrichr-Unnamed_259
Caption: DMSO and shMfn1 TMZ cells, respectively, detected in three replicates per condition (Supplementary Dataset **S1**)  Supplementary Dataset S1
Genes (18): ARPC2, ARPC5, BRK1, CANT1, CDC42, CHMP3, CPD, GGH, MET, PCBP1, PPA1, PPM1G, RBBP4, RPL27A, RPS23, SCPEP1, SPATS2L, TSPAN9

Column: 41598_2024_51427_MOESM2_ESM.xlsx-4_shScrDMSO_Jensen_Enrichr-Unnamed_260
Caption: DMSO and shMfn1 TMZ cells, respectively, detected in three replicates per condition (Supplementary Dataset **S1**)  Supplementary Dataset S1
Genes (18): ANP32E, ARPC3, ASNS, CDC42, CPE, ECM1, EEF2, EIF4H, GAPDH, GRB2, ITGA6, MLANA, PCBP1, PCBP2, PPM1L, PTBP1, RPL7A, TAGLN2

Column: 41598_2024_51427_MOESM2_ESM.xlsx-4_shScrDMSO_Jensen_Enrichr-Unnamed_261
Caption: DMSO and shMfn1 TMZ cells, respectively, detected in three replicates per condition (Supplementary Dataset **S1**)  Supplementary Dataset S1
Genes (18): ASL, CALM1, CAPZB, COPS4, DAZAP1, EEF2, GANAB, GNAS, MAN1C1, MCM5, PCBP2, RBBP7, SCPEP1, SMPDL3A, SPATS2L, SRSF1, TLN1, TPP1

Column: 41598_2024_51427_MOESM2_ESM.xlsx-4_shScrDMSO_Jensen_Enrichr-Unnamed_262
Caption: DMSO and shMfn1 TMZ cells, respectively, detected in three replicates per condition (Supplementary Dataset **S1**)  Supplementary Dataset S1
Genes (18): ASL, COPS8, CYCS, EIF2S2, EZR, GRB2, ITM2B, MAP4, MARCKSL1, MCM2, MOB1B, NCAM1, OLA1, PFDN2, PTBP1, RBBP4, SLC3A2, SPR

Column: 41598_2024_51427_MOESM2_ESM.xlsx-4_shScrDMSO_Jensen_Enrichr-Unnamed_263
Caption: DMSO and shMfn1 TMZ cells, respectively, detected in three replicates per condition (Supplementary Dataset **S1**)  Supplementary Dataset S1
Genes (18): AKR1B1, ALDH9A1, CAPZB, CHSY3, COPS6, CPE, DUT, EIF2S1, EIF4H, GM2A, ITGB1, MAP4, MCM6, RPS20, RPS23, SDC4, SPTBN1, SRI

Column: 41598_2024_51427_MOESM2_ESM.xlsx-4_shScrDMSO_Jensen_Enrichr-Unnamed_264
Caption: DMSO and shMfn1 TMZ cells, respectively, detected in three replicates per condition (Supplementary Dataset **S1**)  Supplementary Dataset S1
Genes (18): ACP2, ARPC2, CALR, ECM1, HSP90AB1, IDE, MANF, NSFL1C, POFUT4, PPM1G, RAB1A, RBBP7, SLC25A5, SNCA, SPR, SPTBN1, TPP2, TXNRD1

Column: 41598_2024_51427_MOESM2_ESM.xlsx-4_shScrDMSO_Jensen_Enrichr-Unnamed_265
Caption: DMSO and shMfn1 TMZ cells, respectively, detected in three replicates per condition (Supplementary Dataset **S1**)  Supplementary Dataset S1
Genes (18): AIMP1, ARPC2, ARPC3, CYB5A, DAZAP1, EMILIN1, GANAB, GAPDH, GM2A, ITIH2, MANF, MARCKSL1, RPS24, SYNCRIP, TXN, TXNL1, UBA1, WDR1

Column: 41598_2024_51427_MOESM2_ESM.xlsx-4_shScrDMSO_Jensen_Enrichr-Unnamed_266
Caption: DMSO and shMfn1 TMZ cells, respectively, detected in three replicates per condition (Supplementary Dataset **S1**)  Supplementary Dataset S1
Genes (18): ACP2, AIMP1, BRK1, CAND1, CANT1, CPD, CTSZ, DUT, HNRNPAB, MAN2B1, MCM2, NACA, NUDCD2, PGLS, RPS23, RPS26, SEMA4B, SNX3

Column: 41598_2024_51427_MOESM2_ESM.xlsx-4_shScrDMSO_Jensen_Enrichr-Unnamed_267
Caption: DMSO and shMfn1 TMZ cells, respectively, detected in three replicates per condition (Supplementary Dataset **S1**)  Supplementary Dataset S1
Genes (18): AKR1B1, BLMH, CAPRIN1, CPD, EMILIN1, MAT2A, NRP2, PPM1L, RPL7A, RPS26, RPS28, SEMA4C, SNX1, TNPO1, TPD52L2, TXNRD1, USP14, XPO1

Column: 41598_2024_51427_MOESM2_ESM.xlsx-4_shScrDMSO_Jensen_Enrichr-Unnamed_268
Caption: DMSO and shMfn1 TMZ cells, respectively, detected in three replicates per condition (Supplementary Dataset **S1**)  Supplementary Dataset S1
Genes (18): ACO2, ACP1, AP2A1, CLIC4, CPE, DCTN2, DNAJA1, GNAS, PGLS, RAB10, RAB1B, RAET1E, RBBP4, RPS28, SCPEP1, SDF4, SYNGR2, TXNL1

Column: 41598_2024_51427_MOESM2_ESM.xlsx-4_shScrDMSO_Jensen_Enrichr-Unnamed_269
Caption: DMSO and shMfn1 TMZ cells, respectively, detected in three replicates per condition (Supplementary Dataset **S1**)  Supplementary Dataset S1
Genes (18): ATP1A2, CHMP2A, COPS8, DNAJA1, EIF4H, GDI1, HNRNPAB, IDE, MARCKS, PGM1, PHGDH, PTBP1, RAET1E, RPL27A, SNX2, SRSF1, TNPO1, TPP1

Column: 41598_2024_51427_MOESM2_ESM.xlsx-4_shScrDMSO_Jensen_Enrichr-Unnamed_270
Caption: DMSO and shMfn1 TMZ cells, respectively, detected in three replicates per condition (Supplementary Dataset **S1**)  Supplementary Dataset S1
Genes (18): ACP1, ATP1A1, BPNT1, CALU, CAPZB, COPE, COPS8, EIF3L, EIF5A, NECAP2, PCSK9, QSOX1, RACGAP1, RPL27A, SYNCRIP, TPD52L2, TPP2, TYRP1

Column: 41598_2024_51427_MOESM2_ESM.xlsx-4_shScrDMSO_Jensen_Enrichr-Unnamed_271
Caption: DMSO and shMfn1 TMZ cells, respectively, detected in three replicates per condition (Supplementary Dataset **S1**)  Supplementary Dataset S1
Genes (18): ACTR3, AP2A1, CALU, DNAJA1, GALK1, ITGB1, MGAT4B, PGM1, PSAT1, RAC1, RBBP7, SPATS2L, SPR, SRI, THBS1, TSPAN9, UBA1, XPO1

Column: 41598_2024_51427_MOESM2_ESM.xlsx-4_shScrDMSO_Jensen_Enrichr-Unnamed_272
Caption: DMSO and shMfn1 TMZ cells, respectively, detected in three replicates per condition (Supplementary Dataset **S1**)  Supplementary Dataset S1
Genes (18): ACTR2, BUB3, CD9, EIF3I, EIF5A, GM2A, HSP90AB1, HSPD1, IDE, ITGB1, MAN2B1, MARCKS, PCBP1, PPM1G, RPS20, SDF4, SPATS2L, SPTAN1

Column: 41598_2024_51427_MOESM2_ESM.xlsx-4_shScrDMSO_Jensen_Enrichr-Unnamed_273
Caption: DMSO and shMfn1 TMZ cells, respectively, detected in three replicates per condition (Supplementary Dataset **S1**)  Supplementary Dataset S1
Genes (18): ACP2, ACTR3, BLMH, CDC42, CTSB, EIF3L, GANAB, HSP90AA1, IMPDH2, LGALS3BP, MARCKSL1, P4HB, PCBP2, PHGDH, RPS20, RPS24, SYNCRIP, WDR1

Column: 41598_2024_51427_MOESM2_ESM.xlsx-4_shScrDMSO_Jensen_Enrichr-Unnamed_274
Caption: DMSO and shMfn1 TMZ cells, respectively, detected in three replicates per condition (Supplementary Dataset **S1**)  Supplementary Dataset S1
Genes (17): ACTR1A, ACTR2, B4GALT3, BRK1, CAND1, CDV3, COPS8, DUT, EMILIN1, GANAB, GLOD4, ITM2B, MAP4, PDCD6IP, PSAT1, QSOX1, RPS24

Column: 41598_2024_51427_MOESM2_ESM.xlsx-4_shScrDMSO_Jensen_Enrichr-Unnamed_275
Caption: DMSO and shMfn1 TMZ cells, respectively, detected in three replicates per condition (Supplementary Dataset **S1**)  Supplementary Dataset S1
Genes (17): ADAMTS4, DBNL, DNAJA2, EIF3I, HINT1, HSP90AA1, ITGA4, ITM2B, MAT2A, MCM7, PGLS, RAC1, RBBP4, RPS23, SPTBN1, TXNRD1, UBE2K

Column: 41598_2024_51427_MOESM2_ESM.xlsx-4_shScrDMSO_Jensen_Enrichr-Unnamed_276
Caption: DMSO and shMfn1 TMZ cells, respectively, detected in three replicates per condition (Supplementary Dataset **S1**)  Supplementary Dataset S1
Genes (17): ACTR1B, AKR1A1, CTSA, ECM1, EIF3G, EIF4H, GALK1, IMPDH2, LAMB1, PDCD6IP, PRKCSH, RBBP4, RPL7A, RPS23, SPTAN1, TNPO1, VPS37C

Column: 41598_2024_51427_MOESM2_ESM.xlsx-4_shScrDMSO_Jensen_Enrichr-Unnamed_277
Caption: DMSO and shMfn1 TMZ cells, respectively, detected in three replicates per condition (Supplementary Dataset **S1**)  Supplementary Dataset S1
Genes (17): ACP1, CTSB, DAZAP1, ECM1, EDF1, EIF3H, EIF4G1, EIF4H, GLOD4, HNRNPAB, ITGA4, KIF23, LAMC1, NUDCD2, RBBP7, RCC2, SCPEP1

Column: 41598_2024_51427_MOESM2_ESM.xlsx-4_shScrDMSO_Jensen_Enrichr-Unnamed_278
Caption: DMSO and shMfn1 TMZ cells, respectively, detected in three replicates per condition (Supplementary Dataset **S1**)  Supplementary Dataset S1
Genes (17): CACYBP, CDV3, CLIC4, DAZAP1, DNAJA2, MANF, MARCKSL1, PGM1, PTBP1, RBBP7, SOD1, STUB1, VPS37B, VPS37C, XPO1, YBX1, YWHAE

Column: 41598_2024_51427_MOESM2_ESM.xlsx-4_shScrDMSO_Jensen_Enrichr-Unnamed_279
Caption: DMSO and shMfn1 TMZ cells, respectively, detected in three replicates per condition (Supplementary Dataset **S1**)  Supplementary Dataset S1
Genes (17): B4GALT3, BUB3, CAPZB, CLIC4, DNAJC3, DUT, EDF1, EIF3E, EIF3G, EIF5A, ELAVL1, MANBA, MARCKS, PTPRS, RAC1, RPS26, UCHL3

Column: 41598_2024_51427_MOESM2_ESM.xlsx-4_shScrDMSO_Jensen_Enrichr-Unnamed_280
Caption: DMSO and shMfn1 TMZ cells, respectively, detected in three replicates per condition (Supplementary Dataset **S1**)  Supplementary Dataset S1
Genes (17): ACTR3, ANLN, CANX, CLIC1, DBNL, EIF3H, EIF3L, HSP90AB1, LMNB1, OLA1, P4HB, PKM, PTPRS, RRM2, SPR, TXNRD1, VPS37B

Column: 41598_2024_51427_MOESM2_ESM.xlsx-4_shScrDMSO_Jensen_Enrichr-Unnamed_281
Caption: DMSO and shMfn1 TMZ cells, respectively, detected in three replicates per condition (Supplementary Dataset **S1**)  Supplementary Dataset S1
Genes (17): ACTR2, AKR1A1, AKR1B1, CALU, CCT3, DNAJC3, EIF3A, EIF3I, GM2A, LAMB2, NPC1, OLA1, RBM3, STUB1, TXNL1, UFC1, WDR1

Column: 41598_2024_51427_MOESM2_ESM.xlsx-4_shScrDMSO_Jensen_Enrichr-Unnamed_282
Caption: DMSO and shMfn1 TMZ cells, respectively, detected in three replicates per condition (Supplementary Dataset **S1**)  Supplementary Dataset S1
Genes (17): ACTBL2, ADAMTS1, AKR1B1, CCT2, EIF3E, GLOD4, HNRNPAB, HSP90AA1, IDE, KIF23, MCM7, PKM, RPL7A, SPATS2L, STRAP, TPT1, TXNL1

Column: 41598_2024_51427_MOESM2_ESM.xlsx-4_shScrDMSO_Jensen_Enrichr-Unnamed_283
Caption: DMSO and shMfn1 TMZ cells, respectively, detected in three replicates per condition (Supplementary Dataset **S1**)  Supplementary Dataset S1
Genes (17): ACP2, CACYBP, DBNL, DNAJA2, DNAJC7, GRB2, IDE, LAMB1, NPC1, P4HB, PDCD6IP, PFKP, SCPEP1, SYNCRIP, TAX1BP3, TPD52L2, YWHAB

Column: 41598_2024_51427_MOESM2_ESM.xlsx-4_shScrDMSO_Jensen_Enrichr-Unnamed_284
Caption: DMSO and shMfn1 TMZ cells, respectively, detected in three replicates per condition (Supplementary Dataset **S1**)  Supplementary Dataset S1
Genes (17): ACTBL2, ALDOC, CALM1, DNAJA1, EIF3A, EIF3B, EMILIN1, HINT1, HNRNPAB, ITGA4, NPC2, PRMT1, PTBP1, STUB1, SYNCRIP, UCHL3, YBX1

Column: 41598_2024_51427_MOESM2_ESM.xlsx-4_shScrDMSO_Jensen_Enrichr-Unnamed_285
Caption: DMSO and shMfn1 TMZ cells, respectively, detected in three replicates per condition (Supplementary Dataset **S1**)  Supplementary Dataset S1
Genes (17): CANX, CAPZB, CD47, DNAJC7, EIF4A2, ELAVL1, GALM, HINT1, ITM2B, KIF23, MARCKS, NUDCD2, PGLS, SLC25A5, SOD1, TPT1, VPS37C

Column: 41598_2024_51427_MOESM2_ESM.xlsx-4_shScrDMSO_Jensen_Enrichr-Unnamed_286
Caption: DMSO and shMfn1 TMZ cells, respectively, detected in three replicates per condition (Supplementary Dataset **S1**)  Supplementary Dataset S1
Genes (17): APP, CACYBP, EDF1, EIF3A, GAPDH, MAPRE1, NECAP2, NPC2, NUDCD2, PFKP, RAB14, RPS23, SCPEP1, SPR, TNPO1, UFC1, XPO1

Column: 41598_2024_51427_MOESM2_ESM.xlsx-4_shScrDMSO_Jensen_Enrichr-Unnamed_287
Caption: DMSO and shMfn1 TMZ cells, respectively, detected in three replicates per condition (Supplementary Dataset **S1**)  Supplementary Dataset S1
Genes (15): ACP1, BOC, CD44, CTTN, ECM1, EIF3B, EIF3L, LASP1, SDF4, SLC25A5, SMPDL3A, SPARC, STRAP, VPS37B, XPO1

Column: 41598_2024_51427_MOESM2_ESM.xlsx-4_shScrDMSO_Jensen_Enrichr-Unnamed_288
Caption: DMSO and shMfn1 TMZ cells, respectively, detected in three replicates per condition (Supplementary Dataset **S1**)  Supplementary Dataset S1
Genes (16): ALDOC, CAPZB, CRK, DAZAP1, DNAJC3, ECI1, EIF3I, EIF4A2, GAPDH, HNRNPH1, ME1, PGM1, PHGDH, PSAT1, SDF4, STX12

Column: 41598_2024_51427_MOESM2_ESM.xlsx-4_shScrDMSO_Jensen_Enrichr-Unnamed_289
Caption: DMSO and shMfn1 TMZ cells, respectively, detected in three replicates per condition (Supplementary Dataset **S1**)  Supplementary Dataset S1
Genes (16): ALDH9A1, APP, CA6, CANX, CD47, CSTB, CTSZ, EIF3G, EIF3I, EIF5A, PHGDH, PKM, PREP, QSOX1, SMPDL3A, SPR

Column: 41598_2024_51427_MOESM2_ESM.xlsx-4_shScrDMSO_Jensen_Enrichr-Unnamed_290
Caption: DMSO and shMfn1 TMZ cells, respectively, detected in three replicates per condition (Supplementary Dataset **S1**)  Supplementary Dataset S1
Genes (16): ACTR3, CRK, EIF3H, IFI30, IMPDH2, MAPRE1, NPC1, OLA1, PCNA, PGLS, QSOX1, RAB1A, RAC1, SCRN1, SPARC, STRAP

Column: 41598_2024_51427_MOESM2_ESM.xlsx-4_shScrDMSO_Jensen_Enrichr-Unnamed_291
Caption: DMSO and shMfn1 TMZ cells, respectively, detected in three replicates per condition (Supplementary Dataset **S1**)  Supplementary Dataset S1
Genes (16): ACTBL2, ACTR2, ADAMTS1, AKR1B1, ALDH9A1, CAP1, CD44, CRIP2, ECI1, GLOD4, ITIH2, PABPC1, RAC1, STUB1, TNPO1, UBE2L3

Column: 41598_2024_51427_MOESM2_ESM.xlsx-4_shScrDMSO_Jensen_Enrichr-Unnamed_292
Caption: DMSO and shMfn1 TMZ cells, respectively, detected in three replicates per condition (Supplementary Dataset **S1**)  Supplementary Dataset S1
Genes (16): AP2A1, CANT1, CAP1, CCT3, CD44, DNAJA2, DNAJC7, EIF3E, GNAI2, HSP90AA1, LGALS3, ME1, NEO1, PREP, RAB1A, RAB7A

Column: 41598_2024_51427_MOESM2_ESM.xlsx-4_shScrDMSO_Jensen_Enrichr-Unnamed_293
Caption: DMSO and shMfn1 TMZ cells, respectively, detected in three replicates per condition (Supplementary Dataset **S1**)  Supplementary Dataset S1
Genes (16): CCT2, CCT3, CD63, EFHD2, EIF3G, IDE, IFI30, ITIH2, NAPA, NPC2, P4HB, PDCD6IP, PPM1L, PURB, RPS14, YWHAH

Column: 41598_2024_51427_MOESM2_ESM.xlsx-4_shScrDMSO_Jensen_Enrichr-Unnamed_294
Caption: DMSO and shMfn1 TMZ cells, respectively, detected in three replicates per condition (Supplementary Dataset **S1**)  Supplementary Dataset S1
Genes (15): CANT1, CCT2, CDV3, CST3, EIF3F, EIF3H, HSP90AA1, ITGA4, LGALS1, PGLS, SLC25A5, STX12, SYNCRIP, UBE2L3, VPS4B

Column: 41598_2024_51427_MOESM2_ESM.xlsx-4_shScrDMSO_Jensen_Enrichr-Unnamed_295
Caption: DMSO and shMfn1 TMZ cells, respectively, detected in three replicates per condition (Supplementary Dataset **S1**)  Supplementary Dataset S1
Genes (16): CDV3, CSTB, DBNL, EIF3C, GAPDH, GLRX3, LGALS3, LMNA, NUDCD2, PCNA, PPM1L, RAB1B, SNRPD2, STUB1, TNPO1, VPS37C

Column: 41598_2024_51427_MOESM2_ESM.xlsx-4_shScrDMSO_Jensen_Enrichr-Unnamed_296
Caption: DMSO and shMfn1 TMZ cells, respectively, detected in three replicates per condition (Supplementary Dataset **S1**)  Supplementary Dataset S1
Genes (16): ACP1, AKR1A1, CCT8, DBNL, EDF1, EIF3A, EIF3E, GLRX5, GNAI2, PCNA, PPP2R1A, RPS14, SMPDL3A, SRSF1, VPS4B, XPO1

Column: 41598_2024_51427_MOESM2_ESM.xlsx-4_shScrDMSO_Jensen_Enrichr-Unnamed_297
Caption: DMSO and shMfn1 TMZ cells, respectively, detected in three replicates per condition (Supplementary Dataset **S1**)  Supplementary Dataset S1
Genes (16): AKR1A1, ATP6AP2, CACYBP, CRIP2, CRK, FTH1, LGALS1, MGAT2, P4HB, PURB, RAB1B, RAN, SDF4, VPS37B, VPS4A, YWHAG

Column: 41598_2024_51427_MOESM2_ESM.xlsx-4_shScrDMSO_Jensen_Enrichr-Unnamed_298
Caption: DMSO and shMfn1 TMZ cells, respectively, detected in three replicates per condition (Supplementary Dataset **S1**)  Supplementary Dataset S1
Genes (16): ALDH9A1, CACYBP, DNAJC3, EIF3A, EIF3B, EIF5A, GNAI2, GPC6, PHGDH, PPP2CA, PRCP, SNRPD2, SRSF1, UBAP2L, UCHL3, VPS37C

Column: 41598_2024_51427_MOESM2_ESM.xlsx-4_shScrDMSO_Jensen_Enrichr-Unnamed_299
Caption: DMSO and shMfn1 TMZ cells, respectively, detected in three replicates per condition (Supplementary Dataset **S1**)  Supplementary Dataset S1
Genes (15): ACTR2, CANX, CREG1, DCPS, PKM, PPP2R1A, PURB, QSOX1, RAB1A, RPL13A, SNRPD3, SRI, TPT1, UCHL3, VPS4A

Column: 41598_2024_51427_MOESM2_ESM.xlsx-4_shScrDMSO_Jensen_Enrichr-Unnamed_300
Caption: DMSO and shMfn1 TMZ cells, respectively, detected in three replicates per condition (Supplementary Dataset **S1**)  Supplementary Dataset S1
Genes (15): ATP6V1E1, CANX, CCT5, CCT8, CDC42, CST3, EDF1, FTH1, HSP90AA1, ITIH2, NPC1, PFKP, PRCP, RAC1, UFC1

Column: 41598_2024_51427_MOESM2_ESM.xlsx-4_shScrDMSO_Jensen_Enrichr-Unnamed_301
Caption: DMSO and shMfn1 TMZ cells, respectively, detected in three replicates per condition (Supplementary Dataset **S1**)  Supplementary Dataset S1
Genes (15): ACTBL2, ADSL, CANT1, CCT4, CCT7, EIF3B, GANAB, LMNA, RPS11, RPS3A, SPTAN1, SRI, STRAP, UBAP2L, UFC1

Column: 41598_2024_51427_MOESM2_ESM.xlsx-4_shScrDMSO_Jensen_Enrichr-Unnamed_302
Caption: DMSO and shMfn1 TMZ cells, respectively, detected in three replicates per condition (Supplementary Dataset **S1**)  Supplementary Dataset S1
Genes (15): ALDOC, B2M, CCT8, CDC42, CTSB, DCPS, DNAJC7, DYNC1H1, EIF4A2, HNRNPA1, PDCD6IP, PPM1L, RANGAP1, SNRPD3, STRAP

Column: 41598_2024_51427_MOESM2_ESM.xlsx-4_shScrDMSO_Jensen_Enrichr-Unnamed_303
Caption: DMSO and shMfn1 TMZ cells, respectively, detected in three replicates per condition (Supplementary Dataset **S1**)  Supplementary Dataset S1
Genes (15): ALDOC, APP, ATP6AP1, ATP6V1E1, CCT5, CD47, CDV3, CYB5A, GANAB, MGAT2, NPC2, NPM1, REXO2, RPS10, VPS4B

Column: 41598_2024_51427_MOESM2_ESM.xlsx-4_shScrDMSO_Jensen_Enrichr-Unnamed_304
Caption: DMSO and shMfn1 TMZ cells, respectively, detected in three replicates per condition (Supplementary Dataset **S1**)  Supplementary Dataset S1
Genes (15): CCT4, CD47, GLRX3, GPC6, HNRNPA1, ITGA6, MANBA, MARCKSL1, PABPC1, RAB1B, RAD23B, RPS11, SORT1, SPARC, TMPO

Column: 41598_2024_51427_MOESM2_ESM.xlsx-4_shScrDMSO_Jensen_Enrichr-Unnamed_305
Caption: DMSO and shMfn1 TMZ cells, respectively, detected in three replicates per condition (Supplementary Dataset **S1**)  Supplementary Dataset S1
Genes (15): ATP6AP2, B2M, CYB5A, DBNL, DCPS, DNAJC3, DUT, DYNC1H1, ECI1, EIF2A, MFGE8, PABPC1, RAB11A, SLC25A5, SRSF1

Column: 41598_2024_51427_MOESM2_ESM.xlsx-4_shScrDMSO_Jensen_Enrichr-Unnamed_306
Caption: DMSO and shMfn1 TMZ cells, respectively, detected in three replicates per condition (Supplementary Dataset **S1**)  Supplementary Dataset S1
Genes (16): AKR1A1, ALDOA, ARSA, CCT5, GAPDH, MARCKSL1, MET, MFGE8, NEDD4, NPM1, PREP, RPL13A, RPS10, SFPQ, TXNRD1, TYRP1

Column: 41598_2024_51427_MOESM2_ESM.xlsx-4_shScrDMSO_Jensen_Enrichr-Unnamed_307
Caption: DMSO and shMfn1 TMZ cells, respectively, detected in three replicates per condition (Supplementary Dataset **S1**)  Supplementary Dataset S1
Genes (16): ALDOA, AP2B1, ATP6V1G1, CCT4, DNAJC7, DUT, EDF1, GAPDH, HNRNPA2B1, IFI30, KIF23, MAPRE1, SMPDL3A, TMPO, TXNL1, VPS4A

Column: 41598_2024_51427_MOESM2_ESM.xlsx-4_shScrDMSO_Jensen_Enrichr-Unnamed_308
Caption: DMSO and shMfn1 TMZ cells, respectively, detected in three replicates per condition (Supplementary Dataset **S1**)  Supplementary Dataset S1
Genes (16): ACTN1, CACYBP, CD44, CRK, DCT, EIF2A, MAPRE1, NPM1, PRCP, RAB11A, RPL35A, RPS3A, SMPDL3A, TCEA1, TXNRD1, UBE2L3

Column: 41598_2024_51427_MOESM2_ESM.xlsx-4_shScrDMSO_Jensen_Enrichr-Unnamed_309
Caption: DMSO and shMfn1 TMZ cells, respectively, detected in three replicates per condition (Supplementary Dataset **S1**)  Supplementary Dataset S1
Genes (16): ALDH9A1, ARSA, BROX, CD44, CRK, EEF1D, HDGF, LGALS3, NEDD4, RAB10, RANGAP1, SORT1, SRI, STX12, TXNL1, UCHL3

Column: 41598_2024_51427_MOESM2_ESM.xlsx-4_shScrDMSO_Jensen_Enrichr-Unnamed_310
Caption: DMSO and shMfn1 TMZ cells, respectively, detected in three replicates per condition (Supplementary Dataset **S1**)  Supplementary Dataset S1
Genes (16): ALDH9A1, AP2B1, ATP6V1G1, CANX, CAPZA1, CDC42, CSTB, DNAJA1, KRT8, MCM3, PVR, RAB1A, RAD23B, RPL35A, RPS14, STX12

Column: 41598_2024_51427_MOESM2_ESM.xlsx-4_shScrDMSO_Jensen_Enrichr-Unnamed_311
Caption: DMSO and shMfn1 TMZ cells, respectively, detected in three replicates per condition (Supplementary Dataset **S1**)  Supplementary Dataset S1
Genes (16): ACTN1, CSTB, EFTUD2, GANAB, HNRNPA2B1, ITIH2, LGALS1, MARCKS, MCM5, PCNA, RAB10, RAB11A, RAB1A, SFPQ, TALDO1, UFC1

Column: 41598_2024_51427_MOESM2_ESM.xlsx-4_shScrDMSO_Jensen_Enrichr-Unnamed_312
Caption: DMSO and shMfn1 TMZ cells, respectively, detected in three replicates per condition (Supplementary Dataset **S1**)  Supplementary Dataset S1
Genes (16): AHCY, BROX, CANT1, CAPZA2, DNAJA1, HNRNPA1, HNRNPA2B1, ITIH2, KHSRP, MIF, PCNA, PKM, RAB14, SNRPA1, SNRPD2, STRAP

Column: 41598_2024_51427_MOESM2_ESM.xlsx-4_shScrDMSO_Jensen_Enrichr-Unnamed_313
Caption: DMSO and shMfn1 TMZ cells, respectively, detected in three replicates per condition (Supplementary Dataset **S1**)  Supplementary Dataset S1
Genes (15): ACTN4, AHCY, CANT1, CST6, CYB5A, DNAJC7, KIF5B, KRT8, MARCKS, PFDN2, PPM1L, PPP2R1A, PSAT1, TAX1BP3, TCEA1

Column: 41598_2024_51427_MOESM2_ESM.xlsx-4_shScrDMSO_Jensen_Enrichr-Unnamed_314
Caption: DMSO and shMfn1 TMZ cells, respectively, detected in three replicates per condition (Supplementary Dataset **S1**)  Supplementary Dataset S1
Genes (15): ALDOC, CST6, EEF1D, EIF3I, FAM3C, FTH1, GNAI2, HDGF, MARCKSL1, MCM6, PPM1L, RAB14, TALDO1, TWSG1, VPS4B

Column: 41598_2024_51427_MOESM2_ESM.xlsx-4_shScrDMSO_Jensen_Enrichr-Unnamed_315
Caption: DMSO and shMfn1 TMZ cells, respectively, detected in three replicates per condition (Supplementary Dataset **S1**)  Supplementary Dataset S1
Genes (16): BTD, CD47, COPG2, CST3, DAG1, DUT, GAPDH, GNAI2, HADH, IMPDH2, MIF, MYH9, PSAT1, PVR, RAB1B, VPS4B

Column: 41598_2024_51427_MOESM2_ESM.xlsx-4_shScrDMSO_Jensen_Enrichr-Unnamed_316
Caption: DMSO and shMfn1 TMZ cells, respectively, detected in three replicates per condition (Supplementary Dataset **S1**)  Supplementary Dataset S1
Genes (16): ACTN4, COPG1, CST3, EFTUD2, EIF3I, GLOD4, KARS1, LMNA, MAPRE1, OTUB1, PDIA3, PFDN2, RAB1B, SRSF1, TXNRD1, UBAP2L

Column: 41598_2024_51427_MOESM2_ESM.xlsx-4_shScrDMSO_Jensen_Enrichr-Unnamed_317
Caption: DMSO and shMfn1 TMZ cells, respectively, detected in three replicates per condition (Supplementary Dataset **S1**)  Supplementary Dataset S1
Genes (16): ACTG2, CCT8, CD44, CDC37, DNAJA2, IMPDH2, KHSRP, LMNA, MCM2, MCM6, SNRPD3, SRSF1, TMOD3, TWSG1, TXNL1, VPS4A

Column: 41598_2024_51427_MOESM2_ESM.xlsx-4_shScrDMSO_Jensen_Enrichr-Unnamed_318
Caption: DMSO and shMfn1 TMZ cells, respectively, detected in three replicates per condition (Supplementary Dataset **S1**)  Supplementary Dataset S1
Genes (16): ACTG1, ADAM10, ATP6V1E1, BTD, CCT8, EIF3H, FAM3C, GLOD4, MET, MGAT2, PRCP, RAB1A, RAB7A, SEMA4C, TAGLN2, VPS4A

Column: 41598_2024_51427_MOESM2_ESM.xlsx-4_shScrDMSO_Jensen_Enrichr-Unnamed_319
Caption: DMSO and shMfn1 TMZ cells, respectively, detected in three replicates per condition (Supplementary Dataset **S1**)  Supplementary Dataset S1
Genes (16): CCT7, CD63, DNAJA2, EFTUD2, GAPDH, HADH, KARS1, MGAT2, PCOLCE, PDXK, PRCP, RPL35A, RPS11, SRI, STUB1, TLN1

Column: 41598_2024_51427_MOESM2_ESM.xlsx-4_shScrDMSO_Jensen_Enrichr-Unnamed_320
Caption: DMSO and shMfn1 TMZ cells, respectively, detected in three replicates per condition (Supplementary Dataset **S1**)  Supplementary Dataset S1
Genes (16): B2M, CCT7, CDC37, CDC42, EIF3E, EIF3H, EZR, GPC6, ITIH2, KHSRP, PDIA3, PDIA6, RAB10, SRI, STX12, THOP1

Column: 41598_2024_51427_MOESM2_ESM.xlsx-4_shScrDMSO_Jensen_Enrichr-Unnamed_321
Caption: DMSO and shMfn1 TMZ cells, respectively, detected in three replicates per condition (Supplementary Dataset **S1**)  Supplementary Dataset S1
Genes (16): APLP2, CANT1, CDC42, CSTB, DCPS, DNAJA1, GANAB, GPC6, KIF5B, MCM2, P4HB, PDIA4, PFN1, RPS10, STUB1, TAGLN2

Column: 41598_2024_51427_MOESM2_ESM.xlsx-4_shScrDMSO_Jensen_Enrichr-Unnamed_322
Caption: DMSO and shMfn1 TMZ cells, respectively, detected in three replicates per condition (Supplementary Dataset **S1**)  Supplementary Dataset S1
Genes (16): ADAM10, ALDH9A1, CCL5, CCT5, DCPS, EIF3E, GANAB, NECAP2, PCNA, PPM1L, PROCR, SDC4, SH3GL1, TLN1, TMPO, TPT1

Column: 41598_2024_51427_MOESM2_ESM.xlsx-4_shScrDMSO_Jensen_Enrichr-Unnamed_323
Caption: DMSO and shMfn1 TMZ cells, respectively, detected in three replicates per condition (Supplementary Dataset **S1**)  Supplementary Dataset S1
Genes (16): ATP1B3, CCL5, CCT4, CCT5, CRIP2, EIF2A, EZR, HNRNPA1, MARCKS, P4HB, PCOLCE, PFKP, POFUT4, PSPC1, RAB1A, RAB1B

Column: 41598_2024_51427_MOESM2_ESM.xlsx-4_shScrDMSO_Jensen_Enrichr-Unnamed_324
Caption: DMSO and shMfn1 TMZ cells, respectively, detected in three replicates per condition (Supplementary Dataset **S1**)  Supplementary Dataset S1
Genes (15): ARSA, CCT4, CYB5A, DNAJB11, DYNC1H1, EIF3B, GNAI2, HNRNPA1, PDIA6, PFN1, RAB14, SRSF1, TPT1, TWF1, USP14

Column: 41598_2024_51427_MOESM2_ESM.xlsx-4_shScrDMSO_Jensen_Enrichr-Unnamed_325
Caption: DMSO and shMfn1 TMZ cells, respectively, detected in three replicates per condition (Supplementary Dataset **S1**)  Supplementary Dataset S1
Genes (16): ATP6V1G1, CYB5A, DYNC1H1, EEF1A1, EIF4A1, MARCKSL1, MYADM, PDIA4, PDXK, PFKP, PSAT1, PURB, SDC4, SLC3A2, SORT1, TXN

Column: 41598_2024_51427_MOESM2_ESM.xlsx-4_shScrDMSO_Jensen_Enrichr-Unnamed_326
Caption: DMSO and shMfn1 TMZ cells, respectively, detected in three replicates per condition (Supplementary Dataset **S1**)  Supplementary Dataset S1
Genes (16): ACTN1, APP, CANT1, CMPK1, CST3, DUT, EEF1A2, EIF3B, EIF3I, MARCKSL1, POFUT4, PROCR, RAB11A, SNX3, SORT1, SRI

Column: 41598_2024_51427_MOESM2_ESM.xlsx-4_shScrDMSO_Jensen_Enrichr-Unnamed_327
Caption: DMSO and shMfn1 TMZ cells, respectively, detected in three replicates per condition (Supplementary Dataset **S1**)  Supplementary Dataset S1
Genes (16): ANGPT2, BROX, DNAJB11, DUT, ECI1, EIF4A1, IMPDH2, LMNA, NEDD4, PPIB, PPM1G, PPM1L, PSPC1, RAB11A, SYNGR2, TWF1

Column: 41598_2024_51427_MOESM2_ESM.xlsx-4_shScrDMSO_Jensen_Enrichr-Unnamed_328
Caption: DMSO and shMfn1 TMZ cells, respectively, detected in three replicates per condition (Supplementary Dataset **S1**)  Supplementary Dataset S1
Genes (16): ANGPT2, APP, CALML3, CCT8, CD81, CHMP4B, DCTN2, DNAJB11, GLOD4, HSPD1, KRT8, NEDD4, PPID, RACGAP1, SEMA4B, TXN

Column: 41598_2024_51427_MOESM2_ESM.xlsx-4_shScrDMSO_Jensen_Enrichr-Unnamed_329
Caption: DMSO and shMfn1 TMZ cells, respectively, detected in three replicates per condition (Supplementary Dataset **S1**)  Supplementary Dataset S1
Genes (16): ATP6V1A, CD81, DNAJA2, ECI1, GANAB, LAMA4, MGAT2, MYADM, PEBP1, PPIH, SEMA4B, SNX3, TALDO1, TSPAN9, TXNRD1, UBE2L3

Column: 41598_2024_51427_MOESM2_ESM.xlsx-4_shScrDMSO_Jensen_Enrichr-Unnamed_330
Caption: DMSO and shMfn1 TMZ cells, respectively, detected in three replicates per condition (Supplementary Dataset **S1**)  Supplementary Dataset S1
Genes (16): CALML3, CAND1, CMPK1, EIF3H, GPC6, IDI1, MIF, NARS1, PCBP1, PEBP1, PPIB, RAB1B, SYNGR2, TXNDC17, TXNL1, TXNRD1

Column: 41598_2024_51427_MOESM2_ESM.xlsx-4_shScrDMSO_Jensen_Enrichr-Unnamed_331
Caption: DMSO and shMfn1 TMZ cells, respectively, detected in three replicates per condition (Supplementary Dataset **S1**)  Supplementary Dataset S1
Genes (16): ACTN4, CRMP1, DCPS, EFTUD2, LGALS3, MAT2A, NARS1, PCBP2, PPIB, RACGAP1, SEMA4C, STUB1, TXNL1, UBE2L3, VCL, VCP

Column: 41598_2024_51427_MOESM2_ESM.xlsx-4_shScrDMSO_Jensen_Enrichr-Unnamed_332
Caption: DMSO and shMfn1 TMZ cells, respectively, detected in three replicates per condition (Supplementary Dataset **S1**)  Supplementary Dataset S1
Genes (15): ASL, CCT5, DDX5, EFTUD2, EIF3E, KIF5B, PPID, RBBP4, RPL35A, RPS14, SEMA4C, SLC3A2, TSPAN9, TWSG1, TXNDC17

Column: 41598_2024_51427_MOESM2_ESM.xlsx-4_shScrDMSO_Jensen_Enrichr-Unnamed_333
Caption: DMSO and shMfn1 TMZ cells, respectively, detected in three replicates per condition (Supplementary Dataset **S1**)  Supplementary Dataset S1
Genes (15): ARHGDIA, ATP6V1A, BTD, CCT4, KIF5B, LGALS1, LGALS3, MAP4, OXCT1, P4HB, PCBP1, PSMD12, RAB10, RPL35A, SRI

Column: 41598_2024_51427_MOESM2_ESM.xlsx-4_shScrDMSO_Jensen_Enrichr-Unnamed_334
Caption: DMSO and shMfn1 TMZ cells, respectively, detected in three replicates per condition (Supplementary Dataset **S1**)  Supplementary Dataset S1
Genes (15): ARHGDIA, ARHGDIB, COPA, DDX6, DNAJA1, DYNC1H1, EIF4H, GANAB, KARS1, PCBP2, RAB10, RPS14, RPS16, SPTBN1, TPT1

Column: 41598_2024_51427_MOESM2_ESM.xlsx-4_shScrDMSO_Jensen_Enrichr-Unnamed_335
Caption: DMSO and shMfn1 TMZ cells, respectively, detected in three replicates per condition (Supplementary Dataset **S1**)  Supplementary Dataset S1
Genes (16): ARHGDIB, ASL, BPNT1, CTSA, DNAJA1, FAM3C, IDI1, LGALS1, MARCKS, MAT2A, NPM1, PFKP, PPA1, SNRPD2, TSG101, VCP

Column: 41598_2024_51427_MOESM2_ESM.xlsx-4_shScrDMSO_Jensen_Enrichr-Unnamed_336
Caption: DMSO and shMfn1 TMZ cells, respectively, detected in three replicates per condition (Supplementary Dataset **S1**)  Supplementary Dataset S1
Genes (16): CDC37, DDX5, EIF3B, FAM3C, HADH, MAP4, MARCKS, RAB14, RBBP4, RBBP7, RBM8A, RCC2, RPS16, RPS19, SORT1, VCP
